Source: Rummagene, which extracts columns of genes from supplementary tables. Genes are given as human symbols even where the study used another organism, and not in the table's order.

Genes (39): ANG ADAMTS14 AGRN COL6A3 ADAMTS2 COL4A3 ADAMTS3 COL4A6 AMTN ADAMTS8 CCDC80 ADAMTS17 ADAMTS15 ACHE COL6A2 ADAMTS16 ADAMTS13 BCAN ADAMTS1 AMELX COL2A1 COL4A4 COL7A1 ADAMTS4 BGN ADAMTS18 COL6A1 ADAMTS19 COL4A1 COL4A5 CERT1 COL5A1 ADAMTS7 ADAMTS5 ADAMTS20 COL4A2 ADAMTS9 ADAMTS6 ADAMTS10
Column: 12885_2024_12489_MOESM1_ESM.docx-0-ACAN

Genes (39): FREM2 EGFLAM CTSD COL18A1 FREM1 COL14A1 FREM3 COL9A1 FBN1 ECM1 DCN FGF9 CTSA CTSB HMCN2 COLQ COL17A1 COL9A3 FMOD COL12A1 FBN3 EFEMP2 FRAS1 HMCN1 COL28A1 FBLN5 CST3 EFEMP1 FN1 HAPLN1 FBN2 COL9A2 FBLN1 COL15A1 EGFL6 FBLN2 ISLR HSPG2 COL8A2
Column: 12885_2024_12489_MOESM1_ESM.docx-0-COL8A1

Genes (39): NID1 OGN MMRN2 MMP1 LUM NTN4 OPTC LOXL2 LAMA1 MMP17 LAMA4 LAMC1 LAMC2 LAMB1 LAMB3 NELL2 LAMB4 MATN2 LAMA3 LOXL1 LAMC3 MMP26 NTN1 P3H1 LAMB2 NPNT NID2 LAMA5 MMP21 LOXL4 MEP1B MMP2 NELL1 MEP1A MATN4 MATN1 LAMA2 P3H2 MMP7
Column: 12885_2024_12489_MOESM1_ESM.docx-0-LAD1

Genes (38): SPON2 TLL1 TINAGL1 SPARCL1 SPARC SLIT3 SMC3 PTN TIMP3 POSTN VCAN SERPINF1 SMOC1 THBS4 SEMA3B PODN THBS1 RECK PXDN TINAG SLIT2 TGFBI VTN PXDNL USH2A SPOCK2 VWA1 SPOCK3 TGFB2 SPOCK1 TIMP1 TNC SMOC2 TIMP2 THBS2 VWA2 SLIT1 SPON1
Column: 12885_2024_12489_MOESM1_ESM.docx-0-PAPLN

Genes (39): GPC6 GPC1 ADAM17 CD44 DAG1 ITGA7 CD151 ITGB3 ADAM10 CSPG4 GPC3 GPC5 ITGB6 ITGB1 ITGA1 ITGAX ITGB2 DCC ITGA4 DDR1 GPC4 ITGA9 ITGA6 ITGA2 EVA1A ITGA8 ITGA10 EVA1B ITGA3 ITGA5 ITGA2B ITGAV ITGB5 COL13A1 DDR2 ITGAM ITGB4 EVA1C GPC2
Column: 12885_2024_12489_MOESM1_ESM.docx-0-ADAM9

Genes (21): MMP14 UNC5D MEGF9 UNC5C TENM4 PTPRF ROBO1 ITGB8 ROBO3 ROBO2 ROBO4 TENM3 SDC4 RPSA MUSK SDC1 TENM1 UNC5A UNC5B TENM2 MPZL2
Column: 12885_2024_12489_MOESM1_ESM.docx-0-ITGB7

Genes (76): HSPG2 ITGA3 NID1 ADAMTS20 LAMC2 ITGB4 PODN SLIT3 TIMP2 ADAMTS4 TINAGL1 FBLN2 EVA1A COL7A1 GPC6 ITGA5 OPTC FBN2 FREM3 ITGA8 GPC2 ADAMTS7 COL13A1 FBLN1 OGN LAMA4 FRAS1 COL4A4 COL14A1 ADAMTS5 ADAMTS8 LAMC3 SPARCL1 ITGB6 COL6A2 ACAN FBLN5 ADAMTS16 COL2A1 ITGA7 LAMB2 EFEMP1 ADAMTS1 EVA1C SMOC2 UNC5C AGRN SPON1 RECK FGF9 FBN1 NTN1 MMP14 MATN2 HMCN2 MMP1 COL4A6 SERPINF1 SLIT2 FREM1 ITGA1 THBS1 ADAMTS15 MUSK LAMA2 CCDC80 HAPLN1 ECM1 CSPG4 DCN ITGB3 ITGA9 DDR2 MEP1A ADAMTS9 P3H1
Column: 12885_2024_12489_MOESM2_ESM.docx-0-gene

Genes (32): TIMP2 CCDC80 LAMC3 HSPG2 OGN SPARCL1 ADAMTS4 FBN1 ECM1 COL14A1 ADAMTS9 LAMA4 CSPG4 EFEMP1 COL7A1 GPC6 NID1 SPON1 SLIT2 COL6A2 ADAMTS1 LAMB2 COL13A1 UNC5C ITGA5 SERPINF1 DCN LAMA2 SMOC2 FBN2 THBS1 MMP14
Column: 12885_2024_12489_MOESM3_ESM.docx-0-id; 12885_2024_12489_MOESM4_ESM.docx-0-Name

Paper: PMC11186261
